Source: Rummagene, which extracts columns of genes from supplementary tables. Genes are given as human symbols even where the study used another organism, and not in the table's order.

Genes (225): EFEMP2, PPIL2, MCOLN1, SLMAP, CDC25A, SFSWAP, ATP11A, RBMS3, HEXA, CDKN3, SLC75A1, FIBP, VEPH1, ADAMTSL1, MEAF6, TSPAN4, AFF4, MATN2, NEK7, DAZAP1, EDRF1, GMIP, ADAMTS10, KLHL17, EXO5, RFWD3, AAK1, RELT, MCM9, ZNF133, DPP7, APLP2, SLC39A11, CHTF8, ALKBH3, SYNGAP1, WDR73, ECHDC2, STRADA, ARHGAP23, ZNF33B, LHX6, RUFY3, FEZ2, MTX1, TCF3, SPAST, ACOT9, CCNJ, CUTC, SLC7A6, TRIM26, NIPA2, ACIN1, RHOT2, PNPLA6, PRC1, WDR89, PPP2R2A, ZSWIM8, CAPRIN2, RPS24, TGIF1, RBM23, TOM1L2, COL13A1, SEC31A, SEC31B, IMMP1L, ALDOA, EFNA3, TMEM39B, DCAF17, ARHGAP4, SLFN11, RHBDD1, ADA, ZC2HC1A, HYCC2, CBLB, POFUT2, RPGR, TSTD3P, ATP13A1, APTX, ZFYVE27, TNRC6C, FOXP4, IQCB1, KATNIP, SLC25A29, BMAL1, ZNF559-ZNF177, ZNF232, TMEM62, BID, ABI3BP, PLD2, METTL25B, ATG4D, SFI1, RUNX1, BCS1L, MOCS1, TUBB6, ADGRL1, E2F6, KIF7, PLA2G12A, SYNE1, SLC25A35, FAM13B, CACFD1, TLE3, ALKBH2, DDX11, DRC4, USP54, GSN, DNAJC8, PRPF40B, DESI2, CD46, MTCH1, JAK1, CSAD, FHL2, RNF146, OSBPL9, R3HDM2, RPL41, CDK7, SETD4, TCEAL4, ELMO2, FN1, MAP4K2, ABCC1, AP1G2, IFI44, MSH5, ITGB3BP, DPH2, DPP3, ST6GALNAC4, MINK1, TNIK, RUNX1T1, PREPL, DENND5A, AURKA, TM7SF2, SLC10A7, PPIP5K1, WBP1, ZNF462, RPS18, ZNF37A, NLRP1, PABIR2, CTSB, DCAF8, ANXA2, ZNF7, ZNF778, CLASP1, RMND5B, RANBP17, CSF2RB, TSC1, EPB41L3, CTNNB1, SLC43A1, NAB2, POLG, SGCE, KCTD17, HNRNPUL1, MPND, AK5, MYO19, WDR90, AMIGO2, ICAM2, ZNF468, ZFTA, ADCK1, FAS, ZNF780A, OGG1, PLSCR4, BBC3, ZZEF1, ZNF655, AK2, ZNF346, IL7R, PPP1R7, MRPS15, EP400, ENOSF1, ZBTB49, TMEM59, TTC13, FLOT2, CS, UBA7, PLXNB2, NUP62, SH2B1, RBMS2, BARD1, TINF2, INF2, NAV3, MPRIP, CCDC43, ZNF559, AASS, ZNF638, RBCK1, ZBTB14, TEX264, POLR3C, MCM8
Column: 42003_2022_3332_MOESM4_ESM.xls-Sheet1-gene_id
Caption: Here, we found that Med**2**  Supplementary Data 2

Genes (1084): OAF, CLDN3, HIF3A, BCHE, TXNIP, JMJD1C, FRYL, PLEKHG4, CCNA1, FZD1, GABBR2, CASD1, KIF26A, RENBP, ZBTB41, RANBP6, CYP1A1, SECISBP2L, ABHD14B, THOC6, IL1RAP, TNS1, ADAM9, SEZ6L2, C2CD4B, FILIP1L, HSD17B8, SENP7, TBC1D2, TMCO4, CEP170, ADAMTSL1, SLCO2A1, TOX, TBC1D9, SUN2, ADTRP, ITPR3, EFHD2, TSPAN12, ABCG2, IL1R1, SP4, UBE2W, HSPB6, CD55, A1BG, CLEC11A, TNFRSF14, DUSP8, TSC22D3, CACNG6, MMP11, ABCA8, EPHX4, FAM110A, DNAJB14, AIFM2, SERPINE2, EML2, HLA-DPB1, MAPK13, ULBP1, AFF4, POPDC3, PDLIM1, ANKIB1, ARHGDIG, PIK3CG, FRMD6, PNPLA3, FLT3LG, PPM1M, ZEB2, TRIM7, NRG3, ITGB8, COL1A2, SLC2A3, RESF1, GGT5, MGAT5B, PSMB9, EPB41L3, RGL1, EMILIN2, TSNARE1, GJA5, TBXAS1, LAMB3, SNX4, SERINC2, ERO1B, HYCC2, RSPO3, FNDC10, PXDN, PLEKHF1, LMNA, TWIST2, MEDAG, HPDL, COL4A1, DCAF12L1, PARD3B, TTLL7, LAMC2, KCNAB1, POLR3F, PTPRM, ZNF267, NID2, KRT80, C14orf132, NOS3, ZNF559, DCBLD2, CRACDL, TFF3, TLE1, GYPC, CXADR, TMC7, GALNT7, PLEKHG1, TMSB15A, SLC47A1, NHSL3, FAM131B, MAP3K5, LETM2, FILIP1, RBP1, XRN1, SLC35E4, GSTM4, LRP12, ARMH4, FAM167B, MIGA1, ANO6, LITAF, RASSF8, OSTM1, ZNF528, CCNJ, RPS6KA1, LHPP, DZIP1L, TGFB2, MRAS, VAMP1, ZNF24, ACSS1, PIGA, MLLT3, DCBLD1, ST3GAL6, ADAM10, MPZL2, RUMY2, GRPEL2, RECK, GLDC, CTSH, SLC37A4, LYRM7, AK5, ZSCAN18, ST8SIA4, ITGB1, CEP135, GPR137C, ZNF816, IL17RC, STX12, CD2AP, RNF182, ZNF124, PRRT2, SEMA4C, ANXA1, SOX18, MALL, IPMK, CAMKK1, COLGALT1, ZNF708, NAP1L5, PLEKHA1, POLI, FAT1, RAI14, PKP2, TBC1D19, SLC44A5, NIBAN1, FABP4, IGFBP6, POPDC1, YOD1, KITLG, LNPK, TMEM64, MSANTD4, LYVE1, POLR3G, TUSC3, ELMOD2, MSH5, CREG1, ELAPOR2, SS18, ABI3BP, KLF5, RP2, PLSCR4, RNF146, SEMA3F, LCOR, LIMS2, ZBTB11, EFNB2, DTNA, NRIP1, ZNF652, NLRC3, ALG10B, LLGL2, PCSK5, CASK, UACA, ACE, FBXL15, LIPE, TUBA4A, ZNF469, ZFP36L2, CDH13, SELENBP1, PLAAT3, CDC20, FBN2, COL4A2, SFRP1, TAOK1, LHX6, TLL1, RNF19A, ULBP2, IBA57, HSPA2, CTH, OTUD1, LIMCH1, CD44, GOLT1B, SPINT2, SULT1B1, NFIX, SYNE3, GPR173, PCDHB15, GPATCH2, HIPK3, MTARC2, MLX, MMP1, WDR47, CRYBG3, GJA1, SERTAD4, PLA2G4C, CDO1, HSPA13, DBNDD2, TNKS2, TPM1, SKIL, STEAP3, EIF2AK3, CRTAC1, DAAM1, ADAMTS4, SMARCA1, SCN5A, CPNE8, CD9, RGS20, SQOR, MYL4, RAB26, MEIS1, DUSP16, MCRIP2, RASGRF2, DMC1, HCFC1R1, PICALM, CCDC85A, TSPAN11, TUBA1A, NHERF2, RPL36A-HNRNPH2, SPOPL, PDE1C, L3MBTL3, NQO1, RDH10, ADIRF, NSUN3, PLLP, IFI44L, IREB2, KRT19, ZFYVE16, LMLN, CBARP, CENPM, ANKRD1, COL12A1, GIPC2, SV2A, KRT7, ISG20, COLEC12, ARL4D, KLHL3, ZNF43, RGS2, TAP1, GPR162, RSRC1, ACER2, PCDH9, PLP2, KLF2, UCP2, FAM50B, HPSE, EFNA3, AIF1L, PAPLN, ZNF354A, NRCAM, FNDC3A, PLCD3, TVP23B, PJA2, TSTD1, DNAAF19, H2BC9, ROBO3, SLC38A5, LAMA3, PDGFD, GASK1B, MOK, TMEM65, PTPN4, PIR, RRM2, DPH3, DRAXIN, RNF111, ID2, KLHL13, GCNT2, KDM7A, GJA4, DPM3, FZD6, SEPTIN11, NIPAL2, EPHB1, PDP1, NACC2, TGFBR1, PCDHGA4, TMEFF1, NT5E, PTP4A3, P4HA3, SATB1, P2RY2, ZC2HC1A, EPOP, RNF170, SESN3, FDXR, MOB1B, DPY19L3, SCAMP1, BIN1, WSCD1, EVI5, KHDRBS3, RBM24, ZNF225, MCM3, ITGAV, C1orf115, SEPTIN4, ZNF254, SIX1, PDGFB, CCDC86, TMX3, AKAP12, SLC38A2, CPOX, GLCE, RGS4, SERGEF, SLC30A3, UNC13D, ALDH1A1, CALHM2, CSGALNACT1, EFNB3, ITPRIPL1, ZNF14, SLC33A2, TMEM38A, ARHGEF40, DDIT4, EEFSEC, ANKRD33B, RND3, NPHP3, ZNF322, NRG1, MMP16, MTM1, PLCG2, LGALS9, MDFIC, ASS1, SLC22A23, SERPINE1, FNIP1, MCM5, PPP2R3A, DYNLT3, DGUOK, EMP3, ARHGAP4, GCA, PPP4R2, B9D1, PCDHGB5, ADGRF5, RARB, CAMK1, BST2, STK26, FAM24B, ARHGAP12, ZNF577, INTU, TSPAN13, B3GNT8, PCK2, LPAR1, PYROXD2, HVCN1, CLIP1, CDKN2B, MAP4K3, RIN1, PHF20L1, TMOD2, EXOC5, VGLL3, TGM2, PIP4K2C, CDK5R1, NRK, GMPR, P2RX4, PDE4D, UBASH3B, B4GALNT4, PDGFC, ITM2A, GBP1, SLC43A3, ZDHHC17, COL13A1, HMGA1, KLHL6, MLLT11, NHERF1, COL5A1, PSMB8, GPR176, ARID5B, ARID4B, TANK, SLC25A24, ZNF217, SYT1, SHISA2, SLCO4A1, ANGPT2, ASAH1, RPL22L1, AVPI1, HMOX1, RALGAPA1, APOBEC3G, GPR137B, NR1H3, DEPP1, SOS2, CRIP1, ZBTB26, LSM4, YPEL5, EFNA2, CEP19, DHH, RASD1, NACAD, AQP1, FBXW9, PIERCE1, TNFRSF10D, GAB1, SLC29A2, ACOT11, SAMD8, TMCC1, MCTP1, SLC29A4, ZNF121, TRIM6, CREB5, TAGLN, MAFB, CAMKMT, RHPN1, MTMR11, FAM107A, APOBEC3C, G0S2, NOTCH3, SERPIND1, SH3BGRL, PCDH17, PRSS3, GBP2, CCDC69, PCSK1, TEAD4, FBXL13, WASHC4, KRT15, SMIM10, EMILIN1, CST1, H3C2, PIKFYVE, STAT5A, BCL2, CBX6, LONRF3, GOLIM4, ZNF84, NAMPT, MACROD1, PTX3, PLEKHA2, SERINC1, ACOT4, KHK, RINL, CCNT2, TMT1A, UGGT2, TRIB2, LAGE3, HS3ST1, PLPP7, MBTD1, APOL4, GLRB, DPP4, MCM2, ZNF92, LGALS3, CHD7, TMEM170B, IGFBP2, ZNF880, PIEZO2, CCND2, ZNF805, CD274, LIMS1, HSPA12B, FANK1, ARMCX2, KALRN, TPCN1, AMPH, PLEKHA4, MAP3K1, KIDINS220, IFITM1, DGKH, PTPRS, COL4A6, TANC2, GAL, PODXL2, PON2, MMD, DDI2, FBXO6, COX7A1, CES4A, RASA1, STARD8, CARD16, ZDHHC20, HAUS4, NR1D2, TMEM106C, DSEL, CRACD, NLRC5, RAC2, DDB2, NALCN, CLU, ARMCX3, MGLL, IL33, RASGRP3, NALF1, RSF1, SAMD10, ABCA6, DYNC1LI2, MED23, PPP1R2, ATP1B1, ECI2, RELN, PPFIBP2, PLCL1, SNCAIP, ATF3, ZNF222, ZNF320, MND1, CHSY3, PNPLA8, UBE2L6, CITED4, CBR1, ZNF641, APOL1, NBEA, FNDC3B, ARHGAP21, TNFSF18, HSD17B2, YAE1, FRS2, RNF122, SLC4A7, PLEKHA6, ANTXR2, SLC39A6, ZNF502, ZNF711, MKNK2, PSME3, ZNF260, CALD1, SAC3D1, HLA-DPA1, ATP7A, PLAC9, NRROS, PARG, KCNK1, GPR146, ZNF296, KAT7, CD93, FAM124A, PLAAT4, HOPX, BLOC1S6, GIMAP1-GIMAP5, HMCN1, TNFRSF1B, TNFRSF21, GSKIP, ACSL3, PAQR3, TTC14, SIX4, CERS1, PTGS2, LIFR, PARP12, CXXC5, SARM1, CGREF1, YTHDF3, POMK, ANKRD55, FAM3C, TACSTD2, SAMSN1, S100A10, CLEC2B, CAVIN4, RARG, GLIS2, CTSS, ZNF506, ZNF219, ADGRG1, H2AC25, GMFG, ARRB2, CNEP1R1, TMEM217, ZSWIM6, IER5, EMCN, APOL3, NECTIN3, DAW1, DDT, EEIG2, MGARP, PSRC1, RND1, HTR1D, TMEM200A, LPAR6, TRO, PLEK2, MYH10, ARHGAP42, SLC38A9, E2F8, ZBTB10, GPRC5A, NTSR1, MEX3A, RAB38, TRIM24, CHST2, SULF2, NCR3LG1, SMPDL3A, AP5M1, ELMOD1, AADAT, ZNF780B, CCM2L, ABCB1, ZMYM2, ZNF845, RNF208, FERMT3, MAML2, IGF1R, GCHFR, BAZ1A, ANGPTL4, ZNF136, MT1F, SLC7A8, BACH1, NEDD9, ZHX1, BCAM, SLC40A1, ZNF286A, ZNF117, APLP1, NT5C, NCOA2, CEMIP2, STXBP4, ADAM19, PLOD2, CTHRC1, FRY, CPEB4, GNB4, SULT1C4, TUBD1, EZR, PLXNA3, CCDC186, NANOS1, IL13RA1, PELI2, FAM89A, RPL21, ATP2B1, NRGN, CACNG7, TCF12, WDFY4, SPAAR, KRT18, SHPRH, ERV3-1, CHD1, CLDN1, ALDH1A2, CHRNA1, DPYSL4, ZNF432, CYTL1, CXCL8, ZNF462, ADAMTS18, ZBTB6, MMP10, FST, ABI3, LMCD1, E2F2, RALGPS2, PEG10, MAN2A1, C1R, TUBB2B, GALNT1, CCL14, STAP2, H2AC17, CEP72, PLA2G4A, CYP2S1, ZNF841, OLFM2, ARID2, TRIP13, FSD1L, ERI1, OSBPL8, CYB5R5, ZNF112, RIBC2, GNAI1, MT1A, PARD6G, CLDN11, BMF, LAMP3, PRICKLE4, ATP6V0E2, CEBPD, RB1, CYP26B1, MESP1, EPHB6, DCHS1, CADM4, MYO1B, UTP14C, ANTXR1, CACHD1, ACBD5, ABCA7, ZNF655, LAMA5, MXD1, ZNF195, ADRB2, UBE2D1, LGR4, C11orf91, CLCN3, COQ8A, PAPOLG, SAMD5, RAB5A, PARD6A, AURKA, SAPCD2, SLC46A1, KIF5B, MTF2, PAAF1, FRMD4B, SUSD5, ZNF467, ZNF10, SDC1, C1QTNF1, HDX, LZTS3, HLX, EHBP1L1, ALPK3, CD34, MYEOV, ACSM3, PALLD, PCBD1, PTGIS, DACH1, RGS7BP, ADPRH, VGLL4, AKAP9, CDH2, AKAP7, RNF41, GRIK5, RCN2, REP15, ZNF700, PLAG1, DOCK7, ASPH, CLMP, SELE, ZNF347, SH3BP1, HIVEP2, ZNF93, SEMA3G, FAT4, MAPK6, NAGS, MYRIP, EOGT, FAM13B, MYO6, NEFH, CDC25B, KIT, TCAF1, VPS4B, LBH, TAF13, MLEC, SIGIRR, ZEB1, E2F3, ARL5B, VAMP8, DIPK2A, AK9, PPP1R3F, STING1, TCN2, TCF4, C5orf24, MAP6D1, UNG, CDK6, CBR3, ARHGAP28, MEOX2, APOE, TRERF1, PLCB1, PYGL, NFKBIZ, ZSWIM5, OAS3, RACGAP1, PIK3CA, ZNF616, PELI1, PRIM1, ADGRL4, PPP1R3C, ENO2, EHD3, PMAIP1, SMARCA5, IL27RA, SLC27A5, ADGRL2, REST, UHMK1, FAR2, CD200, ACTA2, TUBB3, LRCH1, KCNMB4, RBMS3, DNAJC3, NBEAL2, CDCA3, AP1G2, TFPI2, CDK14, ZYG11A, CCDC112, MEX3B, ZNF766, APOC1, ZNF440, ADD3, DGAT2, GNPTAB, ZNF566, ADAMTS1, IGFBP1, MARCKS, RHOF, ABCC3, NEDD1, CEP120, VSIR, DDX11, H1-0, MYCL, CPNE7, PALS1, ELOVL4, MTHFD1, FLRT2, GLIPR1, TMEM37, MRPS5, TMEM88, CDT1, ESM1, ITGA3, OSBP2, ORC1, GBP3, ITFG1, HOXB9, ELK1, SERPINB1, ZNF605, CAMK4, ADGRE5, PTPRE, PHKA1, ITGA10, CGNL1, CEACAM21, RASSF9, TMEM47, AGPAT2, ZBTB33, PDE3A, ZUP1, IL32, HINT3, KLHL28, DYNLT5, ADAMTS7, NDRG1, SFXN2, ECSIT, TMEM171, SULF1, SLC8B1, ZNF765, ABCA3, UBN2, STPG1, RGS14, TNFSF15, SPRY1, EFNB1, SSBP2, CAPN15, SESTD1, TMEM181, CPE, MIER3
Column: 42003_2022_3332_MOESM3_ESM.xls-Table_S1_HUVEC_MED23-KD_DEGs-gene_id
Caption: (DEGs) were defined as genes with an expression level fold change of more than **1**  Supplementary Data 1

Paper: PMC9019027
